Source: Rummagene, which extracts columns of genes from supplementary tables. Genes are given as human symbols even where the study used another organism, and not in the table's order.

Genes (231): C10orf120 ALDOA CEP350 SOS2 DST CRYAB MCM8 NUMA1 FGD6 ABCA13 TNNI1 DNAH17 MT-CO2 CKM FRMPD3 LDB3 SLC25A12 SLC25A4 PCLO ANKRD52 TPM2 ATP5F1C ICE2 NAV2 PLEC RTN4 CASQ1 SETX UNC13A MYOF KRT1 DNAH8 MYH2 PDZD2 UBR4 DNAH5 UQCRB SACS MYH13 SYPL2 GPRIN1 AKAP9 NWD2 DCTN6 SRP72 UQCRC2 HADHA MYL2 ZFHX4 TOPAZ1 SAMD9L H2BC14 NEXN CADPS KRT6B PIKFYVE TMF1 ANKRD11 COX4I1 TCF20 ENO1 HSPA9 PRDM2 VPS13B MYL1 CFAP96 PLD5 NDUFS1 MYO18B ENO3 ZZEF1 TPM3 SETBP1 BTBD8 AHNAK NF1 NDUFS3 LRRC27 ATP2A1 GAPDH DMD AHNAK2 H4C1 CYP2B6 CAMK2A TTC28 COXFA4 MYOZ1 TRPM2 CFAP54 SP100 MYH7 DLG5 SNRNP200 MYH1 BRWD1 CCDC88A POTEI ATP5F1B DSP CKMT2 PHEX MYO3A TNNT3 NNT PARD3 CA3 SLC25A3 MYBPC1 TRIO DES TTC3 ATP2A2 GOLGB1 CUL4B PDLIM5 REV3L SEMA4D MAST4 ZNF469 KIF20B TTN DNAH10 NIPBL AACS COX5B CRYBG3 MUC16 HECTD1 GCC2 CFAP57 USP4 KLHL41 HECTD4 FLNC MB LAMA3 ALPK2 MYT1L RB1CC1 ACAT1 RP1 HSPB1 FAT4 TPM1 CRAT NIPAL4 SYNE1 KIAA1217 KRT14 HEATR1 UQCRC1 MARVELD2 HIRIP3 KMT2D FAM120C SPTBN1 TNNI2 TMPRSS13 VPS13A DOCK9 SRRM2 CYC1 COLEC11 FASN BIRC6 TET1 DOCK2 PLCL1 KRT9 BAZ2A SMCHD1 RYR3 SPEN ANKRD36C CCNB3 SDHA NDUFB4 ASPM MACF1 CYB5R1 SRL ABCA5 CENPE DNAAF1 CCDC7 DENND4C ALMS1 MICAL3 TTC27 LMNA ACTN2 SF3B2 ULK3 SVIL ATP5F1A CMYA5 ZGRF1 DNAH3 ZNF836 DNAH2 CCDC27 SGSH MKI67 FYCO1 BLTP1 MDN1 TCOF1 KMT2A NEB CEP135 LAMA2 UTRN WDR87 MYO15A VDAC1 MYOM2 FANCM ITPR1 NCOR1 NIPSNAP2 DNAH11 XIRP2 KRT10 TSPYL4 ACTA1 MYL11 BIN1 ARL6IP5 KIF21B PDCD11
Column: 40478_2024_1783_MOESM1_ESM.docx-0-Gene_name

Paper: PMC11127446
